Paper: PMC7304356
Source: Rummagene, which extracts columns of genes from supplementary tables. Genes are given as human symbols even where the study used another organism, and not in the table's order.

Column: supp_mcs.a005322_Supplemental_Material.docx-3-Gene
Caption: Supplemental Material
Genes (7): KMT2A HDAC8 NIPBL RAD21 ANKRD11 SMC1A SMC3
